Paper: PMC7119242
Source: Rummagene, which extracts columns of genes from supplementary tables. Genes are given as human symbols even where the study used another organism, and not in the table's order.

Column: fgene-11-00139.nxml--Candidate_gene
Caption: these SNPs, we identified five suggestive association loci for 5HT concentration in blood serum (**Table 2**)  Descriptive summary of GWAS for five neurotransmitter concentrationsHTR1FPRMT6GADD45ASLC6A9Gene desertMCHR1PCCAACCSLOC100336971GSDMASLC39A11CNTN3CARMIL1CDKAL1RBFOX1PCDH15SLC18A2LGALS12
Genes (16): LGALS12, CNTN3, CARMIL1, ACCS, GSDMA, RBFOX1, SLC39A11, PCDH15, HTR1F, SLC18A2, MCHR1, PCCA, SLC6A9, CDKAL1, PRMT6, GADD45A

Column: Data_Sheet_1.xlsx-Table_S3-Gene_refGene
Caption: found to be suggestively associated with the variation in ACTH concentration in blood serum (**Supplementary Table S6**)  The suggestive SNPs associated with ACTH concentration in blood serum  Click here for additional data file
Genes (9): SLC18A2, CDH4, GSDMA, FARP1, PCCA, CDKAL1, FCRL6, PSMD3, RBFOX1

Column: Data_Sheet_1.xlsx-Table_S5-Gene_refGene
Genes (5): SLC6A9, CALD1, PCDH15, PTPRF, ST3GAL3
